Paper: PMC7586319
Source: Rummagene, which extracts columns of genes from supplementary tables. Genes are given as human symbols even where the study used another organism, and not in the table's order.

Column: Table_1.XLSX-SALSA_Table_2_Overrepresented_G-Overrepresented_Gene_Entrez_Symbol
Caption: ribosomal protein subunits, 8 HLA chains, and housekeeping genes like β-actin, GAPDH, and vimentin (**Supplementary Table S1**)  List of 166 genes in the PBMC 3K dataset with multi-count UMI alignments (4 or more counts) among gene × cell data-positive expression matrix fields  Click here for additional data file
Genes (149): PFDN5 RPL3 ATP5MC2 RPL13A RPL23A NACA JUN RPL14 RPL28 RPS13 VIM AIF1 RPL4 SLC25A6 TMSB10 RPS16 EEF1A1 FOS RPL7 RPS27A RPS25 RPLP0 EEF1B2 LGALS1 S100A9 RPS9 RPL24 ITM2B RPS6 RPS18 RPS26 RPS14 GAPDH RPS19 SAT1 OAZ1 IL32 NPM1 ARPC2 ARPC1B CORO1A LTB MYL12A RPS4X RPS5 H3-3B S100A11 RPS15 RPL29 RPL18 RPL8 RPL36A RPL36 RPL18A RPS11 FTH1 PFN1 ARHGDIB EIF1 RPS2 RPL35A RPL13 ARPC3 RPL31 BTG1 RPS3 RACK1 CST3 RPL21 LYZ RPSA B2M TPT1 FCER1G SERF2 COX4I1 RPL10 SH3BGRL3 RPL22 RPL30 SRGN RPS27 RPS10 PABPC1 RPL27 UBC LST1 RPL37A RPL35 EEF2 RPL38 RPL37 RPL9 RPS21 RPL10A RPS7 CD52 RPLP1 RPS29 RPL5 HNRNPA1 RPL12 RPLP2 BTF3 FAU RPL32 CTSS ZFP36 RPL27A CFL1 RPS8 UBA52 RPL34 RPL11 RPL19 CD37 DUSP1 EEF1D COTL1 RPL7A RPL26 TMSB4X DDX5 RPL15 RPS28 RPS3A JUNB S100A6 NOP53 YBX1 CD74 ACTB RPL17 PTMA RPS20 RPS24 S100A4 RPS4Y1 MYL6 RPL6 FTL LDHB TYROBP ACTG1 RPS12 CYBA RPS15A RPL23 RPS23

Column: fgene-11-511286.nxml--Landmark_gene_name_Entrez_symbols
Caption: subset of 15 “landmark” genes encoding 14 widely recognized protein markers (Figures 6C,E,F and **Table 2**)  Landmark genes, their gene stratum classification by SALSA, and their expression levels among cell types in the PBMC 3K silver standard datasetCD3 [CD3D/E/G]CD4CD44CD45RA/B/C/O [PTPRC]CD7CD8 [CD8A/B]GZMBCD19CD20 [MS4A1]FcεRI [FCER1A/G, MS4A2]LYZCD14CD16 [FCGR3A]MS4A4A
Genes (9): GZMB LYZ CD7 CD14 CD4 PTPRC MS4A4A CD44 CD19
